Paper: PMC11709236 (part 2 of 3)
Gene lists read by software from the paper's tables and supplementary files (Rummagene). Names were converted to human gene symbols, whatever the organism studied; row order is not kept.

Column: pone.0312694.s006.xlsx-f_Alma-LvsC-mapped-Symbol; pone.0312694.s006.xlsx-h_Lyndon-LvsC-mapped-Symbol
Genes (1090): AAK1, AARS1, AASDHPPT, ABCC4, ABCD1, ABCF3, ABHD2, ACACA, ACBD3, ACLY, ACSBG2, ACVR1C, ACVR2A, ADAM8, ADAMTS8, ADAP2, ADD3, ADK, ADM2, ADNP, AEN, AGO3, AGPAT5, AHSA1, AIP, AIRIM, AJUBA, AKAP10, AKAP12, AKAP13, AKAP9, AKIRIN2, AKNAD1, ALDH18A1, ALG2, ALPK1, ALYREF, AMOTL2, AMPD2, ANGPTL3, ANGPTL4, ANKLE2, ANKRD12, ANKRD34C, ANOS1, AP1S3, API5, APLNR, APOA4, ARF4, ARF5, ARFGAP1, ARFGEF2, ARFIP2, ARG2, ARHGAP30, ARHGEF5, ARID3B, ARID4A, ARID5B, ARL1, ARL3, ARL5B, ARRDC3, ARSH, ASCC2, ASCL4, ASNS, ASPH, ATF2, ATF3, ATF4, ATF5, ATF6, ATF6B, ATF7IP, ATP10D, ATP13A1, ATP2A2, ATP6V0A2, ATXN1, ATXN2, AVPI1, AXIN2, B3GNT2, B4GALT6, BACH1, BAG2, BAG3, BAG4, BAIAP2L1, BBS2, BCAP29, BCL2L1, BCL2L14, BCL3, BCL6B, BHLHA15, BHLHE40, BICD2, BIVM, BLCAP, BLTP3B, BMAL1, BMAL2, BMP2, BNIP2, BNIP3L, BRD10, BRD4, BRDT, BRF1, BRMS1L, BRPF3, BTBD8, BTG2, BTN3A2, C11orf24, C1GALT1, C2CD2, C6orf136, C9orf152, C9orf85, CABYR, CALR, CALU, CAMK1, CAMK2N2, CAMLG, CAMSAP1, CARMIL3, CBX7, CCDC71, CCN1, CCN2, CCND1, CCNJ, CCNL1, CCR9, CCSER2, CCT3, CCT5, CCT6A, CD300A, CD300E, CDADC1, CDC27, CDC37, CDC42EP1, CDC42EP4, CDC42EP5, CDCA4, CDK12, CDK2AP1, CDKN1B, CDO1, CDR2, CEBPA, CEBPG, CELF3, CERS5, CETN2, CFLAR, CGREF1, CH25H, CHAC1, CHCHD10, CHCHD2, CHCHD3, CHCHD4, CHD1, CHORDC1, CHST14, CIART, CIC, CIDEC, CILP, CIPC, CISD2, CITED2, CKAP4, CLCN5, CLDN10, CLDN3, CLDND1, CLEC4F, CLIP1, CLK2, CMAS, CMIP, CNNM4, COG3, COLGALT1, COPB1, COPB2, COPZ1, COQ10A, COQ10B, COX7A2L, CPLX4, CPSF6, CREB3L1, CREB3L2, CREBRF, CREM, CRK, CROCC, CRPPA, CRTAP, CRTC2, CRYAB, CSDC2, CSDE1, CSF3, CSGALNACT1, CSNK1D, CSRNP1, CTSO, CUX1, CXCR1, CXCR4, CXXC5, CYB561D1, CYB561D2, CYLD, CYP27B1, CYP2F1, CYP7A1, CYP8B1, DAAM1, DBI, DCLK1, DDAH2, DDHD1, DDI1, DDIT3, DDIT4, DDIT4L, DDX11, DDX5, DEAF1, DELE1, DERL2, DET1, DGAT2, DHDDS, DIABLO, DIPK1A, DIPK2A, DNAJA1, DNAJA3, DNAJA4, DNAJB1, DNAJB11, DNAJB2, DNAJB6, DNAJB9, DNAJC1, DNAJC10, DNAJC15, DNAJC3, DNAJC5, DNM1L, DNMT3B, DOCK3, DOHH, DOK7, DPH3, DTX3, DUSP1, DUSP2, DUSP5, DUSP7, DUSP8, DYNC1I2, EEF1E1, EFCAB8, EFHB, EGLN1, EGLN2, EGR1, EHD3, EIF1AD, EIF1B, EIF2AK2, EIF2AK3, EIF3J, EIF4E3, EIF4G1, EIF4G3, EIF5A, ELOA, EN2, EP300, EPC2, EPHA2, ERGIC1, ERLEC1, ERN1, ERO1B, ETF1, EXOC7, EXOSC2, FAM110A, FAM110C, FAM117B, FAM167B, FAM168B, FAM177A1, FAM20A, FAM219A, FAM53B, FAM8A1, FASN, FBRSL1, FBXO33, FBXO45, FBXW11, FEM1A, FEM1B, FEM1C, FEN1, FGF23, FHDC1, FICD, FILIP1L, FITM2, FKBP4, FKBP5, FKBP9, FLOT2, FLRT2, FLRT3, FNDC3A, FOS, FOSB, FOSL1, FOSL2, FOXL2, FOXN3, FOXO1, FRAT2, FTH1, FXR1, FZR1, G0S2, G3BP1, G6PC1, GADD45A, GADD45B, GADD45G, GALE, GALNT5, GATA2, GBP1, GBP7, GCC1, GCK, GDAP1L1, GDPD5, GDPGP1, GEM, GFOD2, GGA3, GGH, GGPS1, GID4, GIMAP7, GK2, GLDN, GLS, GLUL, GLYAT, GMIP, GMPPB, GNAI2, GNAS, GNPNAT1, GOLGA1, GOLGA4, GOLGA5, GOLGB1, GOLIM4, GOLM2, GOLT1B, GOPC, GORASP2, GPD2, GPR137, GPR146, GPR179, GPR180, GPR183, GPR84, GRAMD1B, GRAMD1C, GRB14, GRINA, GRTP1, GSK3A, GSN, GSPT2, GTF3C4, GTPBP1, H2AZ1, HACD3, HAPSTR1, HBEGF, HCCS, HDAC3, HDGFL2, HECTD4, HEMK2, HERC1, HERC4, HERPUD1, HEXIM1, HHEX, HIF1AN, HIGD1A, HIP1, HMGB3, HMGCR, HMOX2, HNF4A, HNRNPA0, HNRNPH1, HNRNPUL2, HOMEZ, HPS6, HROB, HSD3B1, HSP90AA1, HSP90AB1, HSP90B1, HSPA13, HSPA4, HSPA4L, HSPA5, HSPA8, HSPA9, HSPB6, HSPB8, HSPBP1, HSPD1, HTRA2, HYAL2, HYOU1, ID2, IER2, IER3, IER5, IFNA2, IFT80, IGF2BP3, IGFBP1, IHH, IMPDH2, INHBB, INO80, INSIG2, INSR, INTS6L, IP6K2, IPO4, IRAK1, IRF1, IRF2BP2, IRF7, IRF8, IRS1, IRS2, ISOC1, ITGB1BP2, ITPKC, JAGN1, JAK1, JARID2, JDP2, JUN, JUNB, JUND, KAT8, KBTBD2, KBTBD4, KCNC4, KCNE4, KCTD10, KDELR2, KDM5C, KDM6B, KDM7A, KEAP1, KHDC4, KIAA0319L, KIAA0513, KIF20B, KIF3B, KIF5B, KLF13, KLF4, KLF9, KLHDC10, KMT2A, KMT2E, KPNA2, KPNA5, LAMB1, LAMTOR3, LAMTOR4, LAPTM4B, LARP1, LARP6, LDLRAP1, LEMD3, LETM1, LHFPL2, LIPE, LIPT1, LMBR1L, LMF2, LONRF1, LRRC15, LRRC59, LUC7L3, LYRM9, LYSMD3, MACIR, MAF1, MAFB, MAFG, MAFK, MALT1, MAN2A2, MANF, MAP1S, MAP3K14, MAP3K7, MAP7D1, MAPK6, MAPK9, MAPKAPK2, MAPRE2, MARK3, MARS2, MARVELD1, MAT2A, MATCAP1, MCL1, MDC1, MEF2D, MEPCE, METTL6, MFSD2A, MGA, MGAT1, MIA2, MICALL1, MIDN, MINDY2, MINDY3, MKNK1, MKNK2, MLEC, MMP23B, MOB4, MON1B, MORC2, MPV17L, MR1, MRAS, MRPL38, MRPL45, MSI1, MSRB3, MSS51, MTF1, MTHFD2, MTMR10, MTRR, MTSS1, MTUS1, MUC22, MYBBP1A, MYC, MYD88, MYO1E, MYO7B, MYZAP, N4BP2, NAA30, NAB2, NABP1, NAPEPLD, NARF, NARS1, NCOA2, NDEL1, NDUFAF4, NEFH, NEFL, NET1, NETO2, NEURL1B, NFE2L1, NFE2L2, NFE2L3, NFIL3, NFKB2, NFKBIA, NFKBIL1, NFKBIZ, NFX1, NIPAL4, NIT2, NLK, NLRC3, NMNAT1, NOCT, NODAL, NPAS4, NR1D2, NR4A1, NR4A3, NRBP1, NRDC, NUAK1, NUDCD2, NUFIP2, NUP93, NUS1, OCRL, ODC1, ORMDL3, OSBPL2, OSBPL3, OSR1, P4HA1, P4HA2, PABIR2, PALM2AKAP2, PANX1, PAPSS1, PARD6B, PCBD1, PCBP3, PCGF3, PCGF5, PCK1, PCYT1A, PDCD4, PDCL, PDE4B, PDE6C, PDGFB, PDIA3, PDIA4, PDIA6, PDK3, PDSS1, PDXP, PDZD8, PELI2, PER1, PFKFB2, PFKFB3, PGAM1, PGPEP1, PHC2, PHF20, PHF23, PHGDH, PHLDA2, PHLDB2, PHLPP1, PI4K2A, PI4KB, PIGO, PIGS, PIGV, PIK3CA, PIK3R1, PIK3R3, PIM3, PIN1, PITRM1, PKMYT1, PLA2G3, PLAAT1, PLCB1, PLEKHA8, PLEKHM1, PLIN2, PLK2, PLK3, PLOD1, PLOD3, PMM1, PMP22, PNP, PNRC1, POLR2M, POLR3E, PPDPF, PPID, PPP1R10, PPP1R13B, PPP1R15B, PPP1R26, PPP1R27, PPP1R3B, PPP2CA, PPP3R1, PPP5C, PPRC1, PPTC7, PRDM1, PRDM4, PRDM5, PREB, PRELID3B, PRKRIP1, PRMT6, PROSER2, PRPS1, PRR16, PRR18, PRRC2C, PRSS23, PRXL2A, PSAP, PSD, PSPH, PTGES3, PTGES3L, PTGFRN, PTPDC1, PTPN23, PTRH1, PURG, PUS10, PYCR2, QARS1, QKI, RAB11A, RAB1B, RAB33B, RABGEF1, RAD9B, RAE1, RANBP2, RAP1GDS1, RAP2B, RASEF, RASGEF1B, RBBP7, RBM15, RBM4, RBM4B, RCC2, RCE1, RCN1, RDH11, RDH13, RELA, RELB, RETREG3, RGMA, RGMB, RGS1, RGS2, RHBDF2, RHOU, RND3, RNF126, RNF139, RNF146, RNF182, RNF19A, RNF212B, RNF6, RNF8, RPRD1B, RRBP1, RREB1, RSF1, RSRC2, RUNDC1, RUSC2, RUVBL2, RYBP, S1PR2, S1PR5, SAFB2, SAMD14, SAMD4A, SAMD9, SAMD9L, SAP30L, SARNP, SARS1, SAT1, SCAF8, SCYL2, SDF2L1, SEC23B, SEC23IP, SEC24A, SEC24C, SEC61A1, SEC62, SEL1L, SELENOS, SERPINE1, SERPINF1, SERPINH1, SERTAD2, SESN3, SFT2D2, SGK1, SGTA, SH3BP4, SH3GLB2, SHISAL1, SIK2, SIL1, SIPA1L1, SIPA1L3, SIRT1, SKIL, SLAIN2, SLAMF7, SLC13A5, SLC16A3, SLC16A6, SLC19A1, SLC1A5, SLC20A1, SLC23A2, SLC25A22, SLC25A25, SLC25A29, SLC25A3, SLC25A33, SLC25A37, SLC27A4, SLC2A1, SLC33A1, SLC35B1, SLC35E4, SLC35G1, SLC37A1, SLC37A3, SLC38A2, SLC38A4, SLC39A13, SLC39A9, SLC3A2, SLC41A2, SLC43A1, SLC52A3, SLC5A3, SLC60A2, SLC66A1, SLC67A2, SLC68A1, SLC6A15, SLC6A6, SLC7A3, SLC9A1, SLF2, SMAD5, SMAD9, SMIM11, SMPD3, SNN, SNX11, SNX27, SNX30, SOCS7, SOX4, SPHKAP, SPINK1, SPMIP1, SPRY4, SPSB3, SQSTM1, SREK1IP1, SRPRB, SRSF1, SRSF10, SRSF5, SRSF7, SSH2, SSU72, ST8SIA1, STAP2, STARD10, STARD5, STEAP2, STIM2, STIP1, STK35, STK38L, STOX2, STT3A, STXBP5, SUCO, SUGT1, SYDE2, SYNE1, SYVN1, TAAR6, TAF13, TAF3, TAGLN, TASOR, TAT, TBC1D15, TBC1D20, TBC1D8B, TBCB, TBCCD1, TBL1XR1, TBX2, TBX3, TCIM, TECR, TEF, TENT4A, TERT, TFG, TGFBR3, THAP4, THAP8, THBS1, THEM4, THEM6, THNSL1, THRAP3, THRSP, TIFA, TIMM44, TIMP2, TINAGL1, TLNRD1, TM9SF2, TMCC1, TMED5, TMED7, TMEM120B, TMEM179, TMEM208, TMEM238, TMEM245, TMEM263, TMEM266, TMEM269, TMEM33, TMEM39A, TMEM53, TMEM87B, TNFRSF10A, TNFRSF1A, TNPO3, TOB1, TP53INP1, TRA2B, TRAF3IP2, TRAM1, TRIB3, TRIM2, TRIM25, TRIM47, TRNAU1AP, TSC22D2, TSC22D3, TSEN34, TTC39B, TTPA, TUBB3, TUBB4A, TUBE1, TULP1, TUSC2, TXNDC11, TXNIP, UAP1, UBA5, UBAC1, UBB, UBC, UBE2D1, UBE2E1, UBE2H, UBE2J1, UBIAD1, UBL3, UBL4A, UBN2, UCK1, UCK2, UCKL1, UCP2, UMOD, UNC45B, UPF1, UPRT, URI1, USP19, USP2, USP21, USP42, USP53, UTP4, VAPA, VCP, VCPIP1, VDR, VGLL3, VIPAS39, VKORC1L1, VPS72, VSIG10, VSNL1, VWA1, WARS1, WBP2, WEE1, WWC2, XIAP, XKR5, XPO1, XPOT, YBX2, YDJC, YIF1A, YIPF2, YKT6, YLPM1, YRDC, YWHAG, ZBED4, ZBTB10, ZBTB16, ZBTB20, ZBTB21, ZBTB26, ZBTB48, ZBTB7A, ZBTB8A, ZDHHC18, ZDHHC3, ZFAND2B, ZFAND5, ZFP64, ZFPL1, ZMAT4, ZMYND19, ZNF135, ZNF180, ZNF226, ZNF235, ZNF239, ZNF250, ZNF318, ZNF347, ZNF418, ZNF451, ZNF470, ZNF544, ZNF566, ZNF568, ZNF586, ZNF594, ZNF658, ZNF665, ZNF710, ZNF776, ZNF782, ZNF850, ZNF91, ZNHIT2, ZNRF2, ZPLD1, ZPR1, ZSCAN2, ZSCAN32, ZSCAN5B, ZZEF1

Column: pone.0312694.s006.xlsx-g_Alma-LvsC-Duplicates-Symbol; pone.0312694.s006.xlsx-i_Lyndon-LvsC-Duplicates-Symbol; pone.0312694.s006.xlsx-j_A_L-LvsC-Duplicates-sorted-This_table_represents_the_differences_in_expression_levels_between_positively_and_negatively_expressed_genes; pone.0312694.s006.xlsx-j_A_L-LvsC-Duplicates-sorted-Unnamed_9
Genes (233): ABHD2, ACBD3, ADAP2, AEN, AGO3, AHSA1, ALG2, ANKLE2, ARF4, ARFIP2, ARL5B, ATF3, ATF4, ATF5, ATP13A1, ATP2A2, AVPI1, B3GNT2, BAG2, BAG3, BAIAP2L1, BCAP29, BHLHA15, BHLHE40, BICD2, BRDT, C6orf136, CALU, CCN2, CCNJ, CDC37, CDC42EP5, CDK12, CDKN1B, CEBPA, CEBPG, CGREF1, CIART, CISD2, CKAP4, CLDN3, CLK2, COLGALT1, COQ10B, CREB3L2, CREBRF, CREM, CRK, CRYAB, CSDC2, CSRNP1, CXCR4, DDHD1, DDIT3, DDIT4, DDX5, DELE1, DHDDS, DNAJA3, DNAJB1, DNAJB11, DNAJB9, DNAJC1, DNAJC3, DPH3, DTX3, DUSP1, DUSP8, EGR1, EIF4G1, EP300, ERO1B, EXOC7, FBRSL1, FBXW11, FILIP1L, FKBP4, FKBP5, FOS, FOSL1, FOSL2, FXR1, G3BP1, GADD45A, GADD45G, GCC1, GK2, GNAI2, GOLGB1, GRTP1, HAPSTR1, HEXIM1, HOMEZ, HROB, HSP90AA1, HSPA13, HSPA4, HSPA4L, HSPA5, HSPA8, HSPA9, HSPB6, HSPBP1, HSPD1, HYOU1, IER2, IER5, IHH, INHBB, IRS2, JUN, JUNB, JUND, KDELR2, KDM7A, KHDC4, KLF13, KLF4, KMT2A, LARP6, LIPT1, LMBR1L, LUC7L3, LYSMD3, MAF1, MAT2A, MATCAP1, MDC1, MFSD2A, MINDY2, MKNK2, MLEC, MPV17L, MTHFD2, MTUS1, NARS1, NET1, NFE2L1, NFIL3, NFKBIA, NR4A1, NR4A3, NUAK1, NUFIP2, NUS1, PAPSS1, PCGF3, PDCD4, PFKFB3, PGAM1, PHLPP1, PIM3, PLEKHA8, PLIN2, PMM1, PNP, PPP1R15B, PPTC7, PRELID3B, PSPH, PTGES3, PTPN23, PYCR2, RAB1B, RAB33B, RANBP2, RAP1GDS1, RCN1, RGS1, RGS2, RND3, RNF19A, RUNDC1, SAFB2, SAMD9L, SARS1, SDF2L1, SEC23B, SEC24C, SERPINE1, SERPINH1, SERTAD2, SGK1, SIRT1, SKIL, SLAMF7, SLC16A3, SLC16A6, SLC25A25, SLC2A1, SLC37A3, SLC38A2, SLC38A4, SLC3A2, SLC43A1, SLC5A3, SLC7A3, SMIM11, SNX27, SQSTM1, SRSF5, STIP1, TEF, TFG, THBS1, TIMP2, TMEM263, TMEM269, TMEM39A, TRAM1, TRIB3, TSC22D2, TUBB4A, TXNDC11, UAP1, UBB, WEE1, WWC2, XPOT, YIF1A, YIPF2, ZBTB21, ZFAND2B, ZFAND5, ZFPL1, ZNF180, ZNF235, ZNF239, ZNF250, ZNF544, ZNF776, ZSCAN32, ZSCAN5B

Column: pone.0312694.s006.xlsx-l_Alma-HvsL-Duplicates-Symbol; pone.0312694.s006.xlsx-n_Lyndon-HvsL-Duplicates-Symbol; pone.0312694.s006.xlsx-o_A_L-HvsL-Duplicates-sorted-This_table_represents_the_differences_in_expression_levels_between_positively_and_negatively_expressed_genes; pone.0312694.s006.xlsx-o_A_L-HvsL-Duplicates-sorted-Unnamed_9
Genes (786): ABCC3, ABCC4, ABCE1, ABCF2-H2BK1, ABCF3, ABCG2, ABHD15, ABRAXAS1, ACACB, ACADS, ACBD3, ACOT1, ACOT11, ACSS2, ACTL6A, ACTR2, ADAP2, ADCY6, ADGRV1, ADK, ADSS1, ADSS2, AFMID, AGPAT3, AHR, AHSA1, AHSG, AKAP1, AKIRIN2, AKT1, ALCAM, ALDH9A1, ALG1, ALG2, AMBP, ANGPT1, ANGPTL1, ANGPTL3, ANK1, ANK3, ANKRD9, ANLN, ANP32B, ANPEP, ANTXR2, AOX1, AP1AR, AP3S1, APOA4, APOB, APOE, APOH, APP, APPL2, ARF5, ARFGAP1, ARFGEF1, ARG1, ARHGAP11A, ARHGAP17, ARHGEF26, ARL1, ARNT2, ASPDH, ASPH, ATAD1, ATG4D, ATOSA, ATP13A1, ATP1B3, ATP2A2, ATP6V0C, ATP6V1F, ATP9A, AURKB, AXIN1, AXIN2, BAX, BBX, BCL2, BCL2L14, BCL9, BHLHE40, BICD2, BMP1, BNIP3L, BRK1, BTG3, BUB1, BZW1, C19orf47, C1GALT1, C1QL2, C1QTNF5, CABLES1, CALD1, CALR, CAMK2D, CANT1, CANX, CAPN1, CAPNS1, CCBE1, CCDC50, CCDC51, CCDC86, CCDC88A, CCL11, CCNA2, CCNB1, CCNK, CD200, CD276, CD74, CDC14B, CDC42, CDC42EP4, CDCA3, CDK1, CDK4, CDKN2AIP, CEMIP, CHAF1A, CHD4, CHMP1A, CHORDC1, CHP2, CIART, CILK1, CIRBP, CISD2, CKAP5, CLASP1, CLDN7, CLEC4E, CLTB, CLTC, CLU, CNIH1, CNN2, CNPY2, CNTN4, CNTNAP5, COBL, COIL, COL18A1, COL6A2, COLEC11, COPA, COPB1, COPB2, COPG2, CORO2A, CPEB3, CPXM1, CROT, CRP, CSK, CTBP2, CTDSP1, CYP1A1, CYP46A1, CYP4A11, DACH2, DAPK2, DCAF1, DCN, DCUN1D4, DDC, DDX17, DDX39A, DEF6, DENND11, DGAT1, DHDDS, DHODH, DHRS13, DHTKD1, DNAJC1, DNMT1, DNMT3A, DOCK10, DOCK2, DSG1, DTX3L, DYNC1I2, EAF2, ECHS1, ECPAS, ECT2, EDNRB, EHD1, EHD3, EIF1AX, EIF2A, EIF2AK2, EIF2B1, EIF2B4, EIF2S1, EIF3J, EIF4E, EIF4E3, EIF4G1, EIF5, EIF5B, EIF6, EMILIN1, ENDOD1, ENTPD1, EPB41L2, EPB41L4B, EPHB2, EPHX2, EPOR, ERGIC1, ERLEC1, ERMP1, ERP44, ESYT2, ETF1, ETHE1, ETS1, ETS2, EXOC3L2, EXOC7, EXOSC2, F2RL1, FAM20A, FAM222A, FARSA, FBP1, FBRSL1, FBXO11, FBXO7, FBXO8, FBXW7, FCHSD2, FGA, FHOD1, FIBP, FKBP10, FLVCR2, FMN1, FOSL1, FOXN4, FOXP1, FSTL1, FTCD, FTH1, FTO, FYN, FZD1, FZD9, FZR1, G3BP1, G6PD, GAA, GAB1, GALE, GALNT11, GANAB, GAPDHS, GBE1, GBF1, GCH1, GCHFR, GDPD5, GET3, GFRA1, GHITM, GIMAP4, GINS4, GOLGB1, GOLT1B, GORASP2, GOSR2, GPAT3, GPATCH8, GPCPD1, GPR37, GPT2, GRAMD4, GRB14, GRIPAP1, GSAP, GSPT2, GSTZ1, GTPBP1, GYPC, HACL1, HADH, HCFC1, HDAC1, HEBP1, HEBP2, HGFAC, HHIP, HIF1A, HLF, HM13, HMGB3, HMGN5, HMGXB4, HMOX2, HNF4G, HNMT, HNRNPH1, HNRNPR, HS6ST1, HSD17B6, HSP90B1, HSPA13, HSPA4, HSPA4L, HSPA8, HSPA9, HSPD1, ICAM1, ICMT, ID1, IDH2, IFFO1, IFI44L, IFITM3, IGDCC4, IGF1, IGFBP6, IGSF9, IHH, IL13RA2, IL17RC, INPP1, INPP5A, INSIG1, INSR, IRAK3, ITPR2, JAG1, JAGN1, JARID2, KCTD9, KDELR2, KDM2B, KDM6B, KIF11, KIF18A, KIF20A, KIF20B, KIF21A, KIF2C, KIF4A, KIFC3, KLC1, KLHL25, KPNA2, KPNA4, KPNA5, KRR1, LAMP1, LANCL1, LARP4, LCP1, LDLRAP1, LGR4, LIMA1, LIN52, LIPE, LLGL1, LMAN1, LMBR1, LMF2, LOC112694756, LONRF1, LPL, LRPAP1, LRRC4B, LRRC59, LRRN1, MACC1, MAF1, MAFB, MAFK, MAOA, MAP2K6, MAP3K5, MAP4K1, MAPK14, MAPKAPK2, MARK3, MAST4, MAT1A, MAT2A, MATCAP1, MCCC2, ME1, MEGF6, MEIS1, MFSD1, MGST1, MICAL2, MICAL3, MIDEAS, MKNK2, MKRN2, MMP11, MMP15, MMP28, MNX1, MOCOS, MPRIP, MPV17L2, MR1, MRAS, MROH1, MRPL46, MRS2, MS4A12, MS4A4A, MSRA, MSRB1, MTDH, MXD1, MYH9, MYL6B, MYLK, MYO18A, NABP1, NANS, NARF, NARS1, NCKAP1, NDEL1, NDRG3, NDST1, NDUFS3, NFE2L1, NFIA, NHERF1, NKRF, NLRC3, NLRP1, NMT1, NNT, NOB1, NOL11, NONO, NOP2, NOTCH1, NPLOC4, NR0B2, NR1D2, NR1H4, NR2F1, NR3C1, NRP1, NUP93, NUSAP1, ODC1, ORMDL2, OSBPL2, OSBPL3, OTULIN, P4HA1, PABPC4, PACS1, PALMD, PAPSS1, PARD3, PARP12, PARVA, PBK, PCMTD1, PCMTD2, PCNA, PCSK5, PCSK6, PCYT1A, PDCD4, PDCD7, PDE7A, PDGFRB, PDIA4, PDIA6, PDXDC1, PFKFB3, PHC1, PHF19, PHKA2, PHKB, PHLDB2, PHTF2, PIK3R2, PIP4K2C, PITPNC1, PKM, PLAA, PLAAT4, PLCD3, PLCL2, PLEKHA5, PLEKHG5, PLPP3, PMEPA1, PNPLA3, PNPT1, PODN, POLDIP2, POLR3E, PPFIBP1, PPHLN1, PPM1K, PPOX, PPP1R10, PPP1R12B, PPP1R1B, PPP1R9B, PPP2R2C, PPP2R5C, PPP3R1, PRC1, PREB, PRF1, PRKAB1, PRKCSH, PROX1, PRPF19, PRPF3, PRPF40A, PRSS35, PRXL2C, PSAP, PSMA1, PSMA6, PSMB1, PSMB3, PSMC2, PSMC4, PSMC5, PSMC6, PSMD11, PSMD12, PSMD14, PSMD2, PSMD3, PSMD6, PSMD7, PSME3, PTBP1, PTK2, PTMA, PTP4A2, PYGL, PZP, QKI, RAB11A, RAB1A, RAB21, RAB5A, RAB7A, RAE1, RAP2B, RAPGEFL1, RASGRF2, RASGRP2, RASL12, RAVER1, RBM14, RBM4, RBMS2, RBP4, RBPMS2, RCAN1, RCAN2, RCBTB1, RCOR1, RCOR3, RDH8, RECK, RECQL4, REEP2, RELB, RER1, REV3L, REXO4, RGS3, RHOBTB2, RIPK3, RNASEH2A, RNASEK, RNF115, RNF122, RNF144B, RNF150, RNF170, RNPS1, ROBO1, ROCK2, RORB, RPA2, RPN1, RPN2, RPS6KA1, RTCB, RTN3, RUVBL1, RXRA, RXRG, SAT1, SBK1, SCARB2, SCCPDH, SDC2, SDF2L1, SDR16C5, SEC11A, SEC22B, SEC23A, SEC24D, SEC61A1, SELENOS, SEMA4D, SEMA6C, SEPHS1, SEPTIN7, SERBP1, SERHL2, SERP1, SERPINA12, SERPINF2, SF3B4, SFRP1, SGPP1, SGSM3, SH2D4A, SH2D5, SH3KBP1, SHANK1, SLC16A10, SLC16A2, SLC20A1, SLC22A13, SLC22A4, SLC25A1, SLC25A40, SLC2A4RG, SLC35B1, SLC39A9, SLC41A2, SLC43A3, SLC44A5, SLC6A13, SLC9A5, SLCO2B1, SMAD6, SMARCA5, SMC2, SMIM18, SNRPA, SNRPD2, SNRPD3, SNX11, SNX30, SON, SOX6, SPON1, SPPL2B, SPRY4, SRA1, SRF, SRGAP3, SRP14, SRP72, SRPRB, SRSF2, SRSF5, SRSF7, SRSF9, SSBP3, SSR1, SSR3, SSR4, ST3GAL1, ST3GAL3, STIM1, STK11IP, STK3, STK40, STT3B, SUB1, SUCO, SUN1, SUPT6H, SUV39H1, SVIL, SYNGR2, TACC3, TAPT1, TARS3, TBC1D15, TBC1D25, TCF19, TCF20, TENT5B, TFDP1, TFG, THAP12, THEMIS, THRB, THUMPD1, TIMM44, TIMM8A, TK1, TLCD3B, TM4SF1, TMC6, TMED1, TMED10, TMED2, TMED7-TICAM2, TMEM106B, TMEM131L, TMEM150A, TMEM167A, TMEM237, TMEM256, TMTC1, TNFAIP2, TNRC6C, TOMM20, TOX, TOX2, TPX2, TRA2B, TRIM39, TRIO, TSC22D4, TSPAN1, TSPAN7, TSSC4, TTC1, TTYH3, TUBGCP4, TXN, TXNRD3, UAP1, UBE2C, UBE2E2, UBFD1, UBQLN4, UBTF, UFL1, UGT2A1, UMPS, UNKL, USP10, USP4, USP5, UTP4, VCAM1, VCP, VMP1, VTCN1, VWC2, WBP11, WDR1, WDR5, WDR77, WIPI1, WIZ, XPOT, YAP1, YKT6, YME1L1, YWHAQ, ZBTB11, ZBTB44, ZC3H18, ZCRB1, ZFAND5, ZMYND8, ZNF180, ZNF292, ZNF420, ZNF658, ZNF782, ZNF827

Column: pone.0312694.s007.xlsx-c_HvC_-_regulators-exp_rank-Upstream_Regulator; pone.0312694.s007.xlsx-d_HvC-regulators-z-score_rank-Upstream_Regulator
Genes (131): AAMDC, ABCB6, ABL1, ALDH2, APOA4, ARHGDIA, ARHGEF25, ATF4, ATP2A1, BAP1, BCL6, BID, BMI1, BMP4, CCND1, CCNK, CD3E, CEBPB, CGA, CHCHD10, CLUH, CREB3, CREB3L2, CREM, DACH1, DDIT3, DNAJB6, E2F1, ECSIT, EGFR, EHHADH, EIF2AK1, EIF2AK3, ELL2, EPHA2, ERBB2, ERF, ERG, ERN1, F2, F2R, FKBP10, FLCN, FRS2, GATA6, GNA13, GNAS, GNE, GPX4, HEMK2, HIVEP1, HNF1A, HNF4A, HOXB3, HSP90AB1, ID2, IGFBP7, IL1B, INHBB, ITPR1, JAG1, KDM3B, KDM6A, KLF15, KLF3, KLF6, LAMA4, LCK, LNX2, LONP1, LPIN1, LTBP4, MAFG, MAFK, MECOM, MED1, MGA, MRTFA, MXD1, NAE1, NAMPT, NELFA, NELFCD, NFE2L1, NFE2L2, NLRP12, NLRX1, NPC1L1, NR1H4, NRIP1, NUPR1, PHF12, PLA2R1, PLCG2, PPARA, PRKCE, PTK2, PTPN1, RAB1B, RABL6, RBL1, SCAP, SCD, SEL1L, SERPINE1, SIRT3, SLC2A1, SMAD5, SMARCD3, SORL1, SOX4, SP110, SPDEF, SRF, STAT3, STK4, SUPT16H, TBX2, TCF4, TEAD1, TFE3, THBS4, TNFRSF9, TNFSF12, TRIM24, TTYH1, TWNK, TXNIP, YWHAQ, ZBTB7A, ZMYND8

Column: pone.0312694.s007.xlsx-g_LvC_-_regulators-exp_rank-Upstream_Regulator; pone.0312694.s007.xlsx-h_LvC-regulators-z-score_rank-Upstream_Regulator
Genes (38): ATF4, BHLHE40, CEBPA, CHCHD10, CREB3L2, CREM, CSF3, CXCR4, CYP7A1, EGR1, EIF2AK3, EP300, EPHA2, ERN1, FKBP5, FOXL2, FOXO1, GNAS, HEMK2, ID2, KLF4, MKNK1, MYC, MYD88, NCOA2, NFE2L2, PCYT1A, PIK3R1, PPP1R15B, PPRC1, RELA, SEL1L, SELENOS, SLC2A1, SYVN1, TBX2, TERT, THEM6

Column: pone.0312694.s007.xlsx-k_HvL-regulators_exp_rank-Upstream_Regulator; pone.0312694.s007.xlsx-l_HvL-regulators_z-score_rank-Upstream_Regulator
Genes (81): ACSS2, ADIPOQ, AR, ARV1, AXIN1, BCAP31, BMP7, BMPR1B, CA4, CCNK, CDK4, CDK6, CEBPB, CIRBP, CKAP2L, CNOT3, CYP27B1, E2F1, EBF1, EHHADH, EHMT1, EIF4G1, EP400, EPAS1, EPHX2, ERBB2, FKBP10, GATA6, GMNN, HDAC1, HEMK2, HGF, HNF4A, ID2, IFNA2, INSIG1, JAG1, JUN, KLF15, KLF6, KMT2D, LNX2, LONP1, MAP4K4, MED13, MYCL, MYOF, NFE2L1, NOTCH3, NR0B2, NR1H4, NRIP1, NTRK2, NUPR1, PPARA, PPP2R5C, PRKDC, PRKN, PRMT1, PTGFR, PTTG1, RAB1B, RBL1, RBL2, SCAP, SIRT3, SIX5, SMARCD3, SMOC2, SOX4, SOX9, SPDEF, TBX2, TCF7L2, THBS4, TNFRSF9, TPM3, USF1, USP4, YAP1, YTHDF2

Column: pone.0312694.s007.xlsx-m_HvL-all_predicted_regulators-Panel_A_All_Predicted_H_vs_L_Upstream_Regulators_with_significant_expression_differences
Genes (418): ABCA1, ABCB7, ABCG1, ACACA, ACACB, ACLY, ACOX1, ACSS2, ACTL6A, ACVR1, ADIPOQ, ADORA2A, AEBP1, AHR, AKR1B1, AKT1, ALKBH5, ANGPT1, ANGPTL3, ANLN, AP3B1, APOB, APOC1, APOE, APP, AR, ARID3B, ARNT2, ARV1, ATF6, ATP5IF1, ATR, AURKB, AXIN1, BACH1, BCAP31, BCL11A, BCL2, BCL6, BHLHE40, BIRC3, BIRC5, BLVRA, BMP7, BMPR1B, BNIP3L, BRD2, BRD4, C9orf72, CA4, CANX, CAPNS1, CARM1, CASK, CCN2, CCNB1, CCNC, CCNK, CD4, CDC20, CDC23, CDC42, CDK1, CDK2AP1, CDK4, CDK6, CDK8, CEBPB, CEBPZ, CELF2, CHCHD10, CHD4, CHMP6, CIP2A, CIRBP, CKAP2L, CKS1B, CLDN7, CLU, CNOT3, COL18A1, CPT1B, CPXM1, CREB3, CSNK2A1, CTBP2, CTH, CYB5R4, CYP1A1, CYP27A1, CYP27B1, CYP2J2, CYP7A1, DCN, DGAT1, DIABLO, DIO2, DKK4, DLL4, DMD, DNMT3A, DOCK2, DSP, E2F1, E2F4, E2F8, EAF2, EBF1, ECSIT, EGFR, EHHADH, EHMT1, EIF2A, EIF2B5, EIF2S1, EIF4E, EIF4G1, EIF4G2, EIF6, ELOVL5, ENTPD5, EP400, EPAS1, EPHX2, EPO, EPOR, ERBB2, ESRRA, ETS1, EWSR1, EZH2, EZR, F3, FABP2, FBN1, FBXW7, FGFR1, FGFR2, FGFR4, FICD, FKBP10, FOSB, FUS, GADD45A, GATA6, GCLM, GLS, GMNN, GNL1, GNMT, GPAT3, GPD1, GPR183, GPX4, GSR, H2AX, HCFC1, HDAC1, HDAC2, HDAC6, HDAC7, HEMK2, HGF, HIF1A, HLF, HMGA1, HMOX1, HNF1B, HNF4A, HNF4G, HNRNPH1, HNRNPK, HNRNPL, HNRNPR, HRAS, HSPA5, HSPG2, HUWE1, ICMT, ID2, ID3, IDH2, IER3, IFNA2, IFNGR1, IGF1, IGF2, IGF2BP3, IGFBP1, IGFBP5, INSIG1, INSIG2, INSR, IRS1, IRS2, ITGA11, ITGA6, ITGB1, ITGB5, JAG1, JDP2, JUN, KEAP1, KL, KLF11, KLF15, KLF6, KMT2D, KPNA2, LAMA2, LAMA4, LAS1L, LCAT, LDLR, LEF1, LEPR, LIPE, LMNA, LNX2, LONP1, LPL, LRIG1, LRP1, LRP5, LSS, MACROH2A1, MAFK, MAP3K14, MAP3K3, MAP3K5, MAP3K8, MAP4K1, MAP4K4, MAPK14, MAPK7, MAPKAPK2, MAT1A, MBD2, MBOAT7, MDC1, ME1, MED13, MGLL, MKI67, MLH1, MMP11, MMP2, MTDH, MTOR, MXD1, MYCL, MYO6, MYOF, NCOA3, NDRG1, NEK2, NFASC, NFE2L1, NFKB2, NFKBIA, NFYA, NFYC, NGEF, NOCT, NOTCH1, NOTCH3, NPM1, NR0B2, NR1H4, NR1I2, NR2F1, NR2F2, NR3C1, NRG1, NRG2, NRIP1, NRP1, NSD2, NTRK2, NUMB, NUPR1, OSBPL8, PACS1, PAK1, PALMD, PARG, PCYT1A, PDIA6, PDK4, PDLIM2, PELP1, PFDN5, PKM, PLA2R1, PLCL2, PPARA, PPARG, PPARGC1A, PPARGC1B, PPP2R5C, PPP3CA, PPP3R1, PRDM1, PRIMA1, PRKAG3, PRKCE, PRKDC, PRKN, PRMT1, PRMT6, PROM1, PSMD10, PSME3, PTBP1, PTGES3, PTGFR, PTK2, PTPRN2, PTTG1, QKI, RAB1B, RAD21, RAPGEF4, RBBP4, RBCK1, RBL1, RBL2, RBMX, RELA, RELN, RND3, RNF40, RORA, RORC, RPS6KB2, RRP1B, RUVBL1, RUVBL2, RXRA, S1PR4, SALL4, SCAP, SDCBP, SELENOS, SEMA7A, SEPTIN4, SERTAD2, SFRP1, SGPL1, SH2D5, SH3GLB1, SIRT3, SIX5, SLC22A2, SLC30A7, SLC51A, SLC7A11, SMAD3, SMAD4, SMARCA2, SMARCA5, SMARCB1, SMARCD3, SMC1A, SMO, SMOC2, SNAI2, SNRPA, SOX4, SOX9, SPDEF, SPTLC1, SPTLC2, SRA1, SRF, SRPK1, SRSF2, SRSF3, STAT5B, STK24, SVIL, SYVN1, TBX2, TCF3, TCF4, TCF7L2, TEF, TFDP1, TFRC, THBS4, THEM6, THRB, TNFRSF13B, TNFRSF9, TNFSF10, TNFSF12, TOP1, TOX, TP53, TPM3, TRAF2, TRIB3, TRPV1, TTYH1, TXN, UCP2, USF1, USP4, VCP, VEGFB, VTN, YAP1, YTHDF1, YTHDF2, YY1, ZBTB17, ZNF367, ZNRF3

Column: pone.0312694.s007.xlsx-m_HvL-all_predicted_regulators-Panel_B_All_Predicted_H_vs_L_Upstream_Regulators_without_reported_expression_differences
Genes (1038): A2M, ABCB6, ABCC9, ACAT1, ACKR3, ACO1, ACOT13, ACVRL1, ADAM10, ADAM12, ADAM21, ADCYAP1, ADGRE2, ADIPOR2, ADM, ADM2, ADRA1A, ADRA1D, AGER, AGO2, AGT, AIMP2, AJUBA, AKT2, AKT3, ALDH1A1, ALDH2, ALDH3A2, ALOX15, AMBRA1, ANGPT2, ANGPTL8, ANXA2, ANXA7, APC, APH1A, APLP2, APOA1, APOC3, AQP5, AREG, ARHGAP31, ARID1A, ARID2, ARNT, ARRB1, ARSA, ASCL1, ASGR1, ASXL1, ASXL2, ATF1, ATF2, ATF3, ATF4, ATG5, ATG7, ATM, ATN1, ATP1A1, ATP2A1, ATP2B2, ATP7B, B2M, BACH2, BAG1, BAHCC1, BAK1, BARD1, BCO1, BCOR, BDNF, BGN, BMAL1, BMP10, BMP15, BMP2, BMP4, BMP6, BMPR1A, BNIP3, BPIFB1, BRAF, BRAP, BRCA1, BRD2, BTG1, BTNL2, CALCA, CASP3, CASR, CAV1, CAVIN3, CBLC, CBX3, CBX5, CCL2, CCN1, CCN5, CCND1, CCNE1, CCNF, CCR1, CCR2, CD200R1, CD24, CD28, CD300LF, CD38, CD3E, CD40, CD40LG, CD44, CD53, CDH3, CDH5, CDK19, CDK2, CDK9, CDKN1A, CDKN1B, CDKN2A, CDKN2B, CEBPA, CEBPD, CELF1, CENPN, CETP, CFH, CGA, CHADL, CHCHD5, CHD8, CHEK1, CHEK2, CHKB, CHUK, CIAO2B, CIB1, CIB2, CIC, CIDEC, CITED1, CKS2, CLEC11A, CLEC4A, CLEC4G, CLIC4, CLK1, CLOCK, CLPP, CLUH, CMKLR1, CNGA3, CNGB3, CNOT6, CNOT6L, CNR1, COL4A1, COL5A1, COL9A1, COLQ, COPS5, COX4I1, CPLX1, CPLX2, CPT1C, CR1L, CREB1, CREB3L2, CREB3L4, CREBBP, CREBZF, CREM, CRH, CRHR2, CRTC2, CSF1, CSF2, CSF3, CST5, CTBP1, CTNNB1, CTSB, CTSD, CTSG, CUX1, CX3CL1, CXCL12, CXCL8, CXCR1, CYGB, CYP19A1, CYP24A1, CYP8B1, CYTH3, DACH1, DBI, DBP, DDB2, DDIT3, DDX20, DEK, DGKE, DICER1, DKK1, DLC1, DLX1, DNAH8, DNAJA3, DRD2, DSCAM, DSCAML1, DTX1, DUSP1, DUSP5, DYRK1A, DYSF, E2F2, E2F3, E2F5, E2F6, E2F7, EBF2, ECI1, EDN1, EFEMP2, EFNA1, EFNB1, EGF, EGFL7, EGLN2, EGLN3, EGR1, EGR2, EGR3, EHD2, EHF, EIF2AK3, EIF2AK4, EIF3E, EIF3H, ELAVL1, ELK1, ELL2, EMP3, EOMES, EP300, EPHA2, EPHA4, EPHB4, ERBB3, ERCC3, ERFE, ERG, ERN1, ERN2, ERVW-1, ESR1, ESR2, ETV5, F10, F2, F2R, F7, FABP1, FAM168A, FANCC, FAS, FBXO32, FBXW8, FDFT1, FECH, FEV, FFAR3, FGF1, FGF10, FGF19, FGF2, FGF21, FGF23, FGF8, FHIT, FIGLA, FKBP5, FLCN, FLT1, FMO3, FMOD, FN1, FNDC5, FOLR1, FOS, FOSL2, FOXA1, FOXC2, FOXL2, FOXM1, FOXO1, FOXO3, FOXO4, FOXP3, FRK, FXN, FZD7, G0S2, GAB2, GABARAP, GABARAPL1, GABARAPL2, GADD45GIP1, GAL3ST1, GAS2L3, GAST, GATA1, GATA4, GATAD2B, GCG, GCK, GDF11, GDF2, GDF9, GFAP, GFI1, GH1, GHR, GHRL, GIT1, GJA8, GLI1, GNA12, GNA15, GNAQ, GNAS, GNB1, GNB2, GON4L, GPER1, GPR174, GPR4, GPR55, GPS2, GPX1, GPX5, GRIN3A, GRK5, GRM1, GSK3A, GSK3B, GSTM5, GSTO1, GTF2H4, GUCY2D, GYS2, H1-2, H2AZ1, H6PD, HAND1, HAVCR1, HAX1, HBP1, HDAC3, HDAC4, HDAC5, HDAC8, HELLS, HEXIM1, HEY1, HEY2, HFE, HINT1, HIVEP1, HJURP, HMG20A, HMGN2, HNF1A, HNF4A, HNRNPA1, HOXA10, HOXA7, HOXA9, HOXC6, HOXD10, HOXD12, HOXD3, HOXD8, HPN, HR, HSD11B1, HSD11B2, HSD17B4, HSF1, HSF2, HSP90AA1, HSP90AB1, HSPB1, HSPB8, HTT, IBTK, IDH1, IFI16, IFITM1, IFNG, IFRD1, IFT88, IGF1R, IGF2BP1, IGFALS, IGFBP2, IGFBP3, IKBKB, IKBKG, IKZF1, IL10, IL13, IL15, IL1A, IL1B, IL2, IL20, IL21, IL24, IL25, IL27RA, IL3, IL31, IL33, IL4, IL5, IL6, ILF3, INHA, INHBA, INS, IREB2, IRF2, IRF4, IRF7, ISG15, ISLR, ITGA2, ITGA5, ITGAV, ITGB3, KAT2A, KAT5, KCNAB1, KCTD11, KDM1A, KDM3B, KDM4B, KDM4D, KDM5A, KDM5B, KDM8, KITLG, KLF10, KLF2, KLF3, KLF4, KLF5, KLK10, KLK4, KMT2A, KMT2E, KNG1, KRAS, KRT19, LAMB1, LAMC2, LAMTOR1, LAPTM4B, LATS1, LATS2, LCK, LCN2, LCTL, LDB1, LEP, LGALS1, LGALS3, LGR5, LHX1, LHX2, LILRB1, LILRB2, LIMS1, LIN28A, LIN28B, LIN9, LMNB1, LMO2, LMX1A, LMX1B, LOX, LOXL1, LPIN1, LRP8, LSM1, LSP1, LTA, MAD2L1, MAFA, MAFG, MAGEB2, MAP2K1, MAP2K4, MAP2K5, MAP3K12, MAPK1, MAPK15, MAPK8, MAPK9, MAPT, MASTL, MAX, MBD1, MBD3, MBD4, MDM2, MDM4, MECOM, MECP2, MED1, MEDAG, MEF2D, MEIS2, MELK, MEOX2, MEP1B, MEST, MEX3A, MFAP5, MFSD2A, MGA, MGAT3, MITF, MKX, MLIP, MLYCD, MMP1, MMP12, MMP3, MMP8, MNT, MOAP1, MPO, MPZ, MRTFB, MSC, MSGN1, MSTN, MTA1, MTBP, MTM1, MTTP, MUC1, MUC3A, MXI1, MYB, MYBL2, MYC, MYCBP, MYCN, MYD88, MYL2, MYOC, MYOD1, MYRF, NAB2, NACC1, NAE1, NAMPT, NANOG, NCAM1, NCOA2, NCOA4, NCOA6, NCOR2, NDUFA13, NEK10, NELFA, NEU2, NEUROG1, NEUROG3, NFAT5, NFATC1, NFE2L2, NFKB1, NFU1, NFYB, NGF, NGFR, NKX2-3, NLRP3, NLRX1, NME1, NOTCH2, NOX1, NOX4, NPAS3, NPC1, NPPA, NR0B1, NR1D1, NR1H2, NR1H3, NR1I3, NR3C2, NR4A1, NR5A2, NRAS, NRF1, NRG4, NRP2, NTSR2, NUBP1, NUDT21, OBP2B, OGA, OGT, OMA1, ONECUT1, OPRK1, OSM, OTUD5, OVOL2, P2RY2, P2RY6, P4HTM, PA2G4, PAK2, PAPPA, PARK7, PARP2, PAWR, PAX3, PAX5, PAX7, PAX8, PCDH9, PCGF2, PCLAF, PCM1, PCSK9, PCYT2, PDE8A, PDGFC, PDK1, PDX1, PDZK1, PECAM1, PEX5L, PF4, PFDN6, PGF, PGK1, PGR, PHB1, PHF12, PHF6, PHF8, PHLPP2, PIAS3, PIK3CA, PIK3CB, PIK3CD, PIK3R1, PIM1, PIM2, PINK1, PKD1, PLA2G1B, PLAG1, PLAU, PLCD4, PLCG1, PLCL1, PLD1, PLD2, PLEKHM1, PLIN3, PLIN5, PLK1, PLN, PML, PNO1, PNPLA2, PNPLA8, POLR2M, POLR3G, POMC, PON1, POR, POU2AF1, POU2F1, POU2F2, POU5F1, PPARD, PPBP, PPIF, PPIG, PPP1R14B, PPP1R15A, PRDM5, PREX1, PRKAA1, PRKAA2, PRKACA, PRKAR1A, PRKAR2B, PRKCA, PRKCB, PRKCD, PRKCZ, PRKG1, PRL, PRNP, PROC, PROK1, PSEN1, PSEN2, PSMB11, PSMB5, PSMB9, PTCH1, PTEN, PTF1A, PTGDS, PTGER2, PTGS2, PTH, PTK2B, PTK6, PTN, PTP4A1, PTPRR, RABL6, RAC1, RAD21L1, RAF1, RAG1, RALY, RARA, RARRES2, RASSF1, RASSF3, RB1, RBM20, RBM5, RBPJ, RBX1, RCE1, REL, REN, RET, RETN, RETNLB, RGS2, RGS4, RHO, RHOA, RHOJ, RICTOR, RIPK2, RNF138, RNF187, RNF34, ROCK1, ROR2, RPA1, RPL10, RPS15, RPS6, RPTOR, RSF1, RUNX1, RUNX2, RUNX3, RXFP2, RYR2, S100A6, S1PR3, SACK1A, SAR1A, SAR1B, SBDS, SCD, SCLY, SDC3, SEC23B, SEL1L, SEMA3F, SEPTIN5, SERPINA1, SERPINA3, SERPINB2, SETBP1, SETDB1, SF3B1, SFN, SFPQ, SFRP4, SFTPC, SGK1, SGPP2, SH2B3, SH3TC2, SHBG, SHC1, SHH, SHOX, SIM1, SIN3B, SIRT1, SIRT6, SIX1, SIX2, SKIC2, SLC13A1, SLC15A4, SLC18A2, SLC22A1, SLC25A13, SLC27A2, SLC2A10, SLC2A11, SLC2A3, SLC2A4, SLC5A8, SLC6A3, SLC9A6, SLC9A9, SMAD1, SMAD2, SMAD7, SMARCA4, SMARCC1, SMC1B, SMPD3, SMPX, SNAI1, SND1, SOCS7, SOD1, SOD2, SOD3, SORL1, SOST, SOX1, SOX17, SOX18, SOX2, SOX3, SOX30, SOX7, SP1, SP110, SP3, SPARC, SPHK1, SPHK2, SPI1, SPINT1, SPOP, SPP1, SPR, SPRY2, SPZ1, SRC, SRD5A1, SREBF1, SREBF2, SRSF1, SSTR2, ST6GAL1, STAG3, STAR, STAT1, STAT3, STAT4, STAT5A, STAT6, STEAP3, STK11, STK25, STK38L, STK4, STS, STUB1, SUCNR1, SUMO1, SUMO2, SYCP3, SYK, SYNJ1, TAB1, TAF1, TAF10, TAF4, TAF4B, TAF6, TAFAZZIN, TAL1, TARDBP, TBP, TBX3, TBXT, TCF12, TCF7, TCOF1, TEAD1, TEAD2, TEAD3, TEAD4, TENM1, TERT, TET2, TF, TFAM, TFAP2A, TFAP2C, TFDP2, TFEB, TGFA, TGFB1, TGFB2, TGFBR2, TGM2, TGS1, THBS2, THOC1, THPO, THRA, THRAP3, TIFA, TKT, TLR4, TLX1, TMBIM6, TNC, TNF, TNFRSF17, TNFSF11, TNFSF13, TNFSF13B, TNFSF8, TOB1, TOP2B, TP63, TP73, TPH1, TPT1, TRAF3, TRAP1, TREM1, TREM2, TRIB1, TRIM2, TRIM24, TRIM31, TRPC1, TRPC4AP, TRPM2, TRPS1, TRRAP, TSC1, TSC2, TSHR, TSN, TSPYL5, TWIST1, TWNK, TXNIP, TXNRD1, UBB, UBD, UBE2I, UBE4B, UBQLN2, UBR1, UBR2, UCHL1, UCHL3, UCP1, UCP3, UGCG, UPF1, UPF2, USF2, USP11, USP19, USP24, USP48, USP7, USP9X, UXT, VBP1, VDR, VEGFA, VEGFC, VGLL3, VGLL4, VHL, VLDLR, WAC, WBP2, WNT1, WNT3A, WNT5A, WT1, XBP1, XDH, XPC, YBX1, YTHDC2, YWHAZ, ZBED6, ZBTB16, ZBTB18, ZBTB20, ZBTB7A, ZBTB7B, ZC3H12A, ZC3H12C, ZC3H13, ZFP36, ZFPM1, ZGPAT, ZHX2, ZMPSTE24, ZNF202, ZNF24, ZNF281, ZNF423, ZNF507, ZNF768, ZUP1
